Source: Rummagene, which extracts columns of genes from supplementary tables. Genes are given as human symbols even where the study used another organism, and not in the table's order.

Genes (12): BTG1 CCDC91 CDO1 COPS8 HMOX1 HPRT1 KARS1 LMO2 MRNIP RNF125 SERINC1 SRI
Column: pone.0238202.s003.docx-0-Associated_differentially_expressed_genes
Caption: spp. or not. There were 61 enriched GO terms for Biological Processes (Table 2, **S3 Table**)  Enriched Gene Ontology (GO) terms for biological processes that are uniquely differentially expressed among experimental groups (No Infection, NI; Medium Infection, MI; Severe Infection, SI).(DOCX)  Click here for additional data file

Genes (30): ATF7IP CCL21 CCL5 CLEC4E CNGA2 CRYBG3 EPPIN ETNPPL FAM184A GNA13 HIF3A LYPD5 MAPDA MDH1B MT-ND5 MYH11 MYLIP NCCRP1 PLPPR5 PTGFR RALGPS2 REG1A RETN ST8SIA6 TEX9 TGM3 UBE2L3 UPF3A VBP1 ZRANB3
Column: pone.0238202.s008.xlsx-jugular_vs_subcarapacial-Appendix_S1_Differentially_expressed_genes_DEGs_by_puncture_site_all_including_non-unique_genes
Caption: There were 53 total genes differentially expressed between venipuncture sites (**S1 Appendix**)  Differentially Expressed Genes (DEGs) by venipuncture site (all, including non-unique genes).(XLSX)  Click here for additional data file

Genes (29): ATF7IP CCL21 CCL5 CLEC4E CNGA2 CRYBG3 EPPIN ETNPPL FAM184A GNA13 HIF3A LYPD5 MAPDA MDH1B MYH11 MYLIP NCCRP1 PLPPR5 PTGFR RALGPS2 REG1A ST8SIA6 TEX9 TGM3 TYMP UBE2L3 UPF3A VBP1 ZRANB3
Column: pone.0238202.s008.xlsx-jugular_vs_subcarapacial-Unnamed_9

Genes (12): ATF7IP CCL5 CLEC4E CNGA2 MAPDA MDH1B MYH11 PTGFR ST8SIA6 TGM3 UPF3A ZRANB3
Column: pone.0238202.s002.docx-0-Associated_differentially_expressed_genes
Caption: transcription, T cell activation, eosinophil migration, and response to bacterium (S2 and S3 Figs; **S2 Table**)  Enriched Gene Ontology (GO) terms for biological processes that are uniquely differentially expressed based on venipuncture site.(DOCX)  Click here for additional data file

Genes (15): ABHD8 ATP11A CA1 CDO1 HMOX1 HPRT1 KARS1 LMO2 RAMAC RNF125 SRI ST6GALNAC4 TEX26 TMEM135 XAF1
Column: pone.0238202.s009.xlsx-MI_vs_NI-Appendix_S2A_Differentially_expressed_genes_DEGs_by_experimental_immune_group_MI_relative_to_NI_all_including_non-unique_genes
Caption: of 40 genes that were uniquely differentially expressed among experimental immune groups (Fig 2, **S2A and S2B Appendix**)  Differentially Expressed Genes (DEGs) by experimental immune group (all, including non-unique genes).(XLSX)  Click here for additional data file

Genes (14): ABHD8 ATP11A CA1 CDO1 HMOX1 HPRT1 KARS1 LMO2 RAMAC SRI ST6GALNAC4 TEX26 TMEM135 XAF1
Column: pone.0238202.s009.xlsx-MI_vs_NI-Unnamed_9

Genes (24): ABHD8 ACTL8 BTG1 CCDC91 CD19 CDO1 COPS8 CRYBG3 ETNPPL FAM20B GTSF1 IFT46 MPG MRNIP MT-ND5 MYLIP PCBP4 PNPLA7 RALGPS2 RNF125 SERINC1 SLC25A3 TRIM3 ZNF362
Column: pone.0238202.s009.xlsx-SI_vs_NI-Appendix_S2B_Differentially_expressed_genes_DEGs_by_experimental_immune_group_SI_relative_to_NI_all_including_non-unique_genes

Genes (19): ABHD8 BTG1 CCDC91 CD19 CDO1 COPS8 CRYBG3 ETNPPL FAM20B GTSF1 IFT46 MRNIP MYLIP PCBP4 RALGPS2 SERINC1 SLC25A3 TRIM3 ZNF362
Column: pone.0238202.s009.xlsx-SI_vs_NI-Unnamed_9

Genes (883): AACS AAMP AATF ABCA3 ABCE1 ABCF2 ABHD5 ABR ABRAXAS2 ACAD8 ACAD9 ACIN1 ACKR1 ACP2 ACRBP ACTB ACTL6A ACTR2 ACTR3 ACTR6 ADGRE5 ADNP ADSS2 AGBL5 AIDA AIP AKAP17A AMDHD2 AMPD3 ANGEL2 ANKH ANKLE2 ANKRD12 ANKRD13C ANKRD13D ANKRD46 ANKS3 ANP32A ANP32E ANXA1 AP2A2 ARAP1 ARF1 ARFGEF2 ARHGAP11A ARHGAP27 ARHGDIG ARHGEF11 ARID5A ARL2BP ARL5A ARMC1 ASL ASPH ATAD1 ATAD2 ATAD2B ATAD5 ATF5 ATG16L2 ATG2B ATL3 ATP5MC2 ATP6V0A2 ATP6V1H ATP7A ATRIP ATXN7L2 B4GALT5 BAG6 BAP1 BCS1L BDP1 BEND2 BFSP2 BHMT BIRC3 BLM BLOC1S3 BNIP1 BORA BRCA1 BRCA2 BROX BRPF1 BTBD1 BTBD3 BTF3L4 BUB1B BUB3 C17orf75 C19orf47 C1D C1orf174 CABLES1 CALCOCO1 CAMSAP1 CAND1 CASD1 CAT CBX1 CBX3 CC2D1A CCAR1 CCDC124 CCDC159 CCDC18 CCDC9 CCL21 CCNT2 CCT2 CCT4 CCT5 CD276 CD2BP2 CDC34 CDC37L1 CDC42BPB CDC7 CDK1 CDK5RAP2 CDK5RAP3 CDKN2C CEBPZ CENPE CENPF CENPM CENPS-CORT CEP162 CEP290 CEP295 CES2 CHIC1 CHMP5 CHORDC1 CHRNA5 CHTF18 CIP2A CISH CLCN3 CLDN12 CLHC1 CLTC CMTM4 CNN3 CNPY2 COPB1 COPS2 COPS7B CPA3 CPAP CPEB3 CREBRF CRLF3 CSE1L CSNK2A1 CSNK2B CSTPP1 CTDSP1 CTDSP2 CTSW CUL3 CUL4A CUL5 CUL9 CWC22 CXorf58 CYB5A CYCS CYTH1 DAZAP2 DBF4 DBT DCAF8 DCUN1D1 DCUN1D3 DDA1 DDIAS DDX1 DDX18 DDX20 DDX46 DDX54 DDX55 DELE1 DENND10 DENND4C DENND5A DENR DERL3 DGCR8 DGKZ DIP2B DIPK2B DIS3 DMAP1 DMTN DNAAF5 DNAJA2 DNAJA4 DNAJB1 DNAJB9 DNAJC14 DNAJC3 DNAL1 DNMT1 DNTTIP2 DOK2 DPEP2 DTX3L DUS2 DUSP9 DVL3 DYNC2I1 DYRK3 EAPP ECM1 EFTUD2 EIF2A EIF2AK1 EIF2AK3 EIF2S2 EIF4E EIF4EBP3 EIF5A2 ELMOD3 ENGASE ENTPD7 ENTREP3 EOLA1 ERBB2 ERMARD ESAM ESYT1 ESYT2 ETF1 EXOC3 EXOC5 EXOSC2 F10 FAABTP FADD FAIM FAM120A FAM133B FAM13B FAM169A FAM199X FAM204A FAM234B FAM3C FAM50A FAM53C FANCB FBXO11 FBXO30 FBXW11 FDXR FECH FHL3 FLNB FNBP4 FOXN2 FRA10AC1 FSAF1 FXN GABPA GALNT7 GATA1 GATAD2A GCAT GCC2 GCOM1 GDAP1 GET4 GFI1B GFUS GGNBP2 GHITM GID8 GIGYF1 GIT1 GLOD4 GNA14 GNL1 GNPDA2 GNPNAT1 GNPTAB GNS GOLGA3 GOLGA4 GOLGA5 GOLPH3L GOLT1B GPALPP1 GPBP1 GPCPD1 GPKOW GPN3 GRHPR GRK6 GTF2A1 GTF2F1 GTF2H1 GTPBP2 H1-0 H1-10 HACD2 HAT1 HAUS3 HBP1 HCFC2 HDAC2 HDAC3 HDAC5 HERC4 HGS HIGD1A HIPK1 HIPK3 HLA-DPB1 HMGB1 HMGB2 HMGB3 HMGCR HMGCS1 HNF1B HNRNPH3 HNRNPUL1 HOOK2 HPS3 HSF1 HSP90AA1 HSP90B1 HSPA4 HSPA5 HTATSF1 HUWE1 IARS1 IDI1 IFIH1 IFNAR1 IFT54 IFT57 IGF2BP2 IKBKG IKZF5 INPP5K INTS13 INTS3 IPMK IPO7 IREB2 ISCA1 ITGA1 ITGA2B ITSN1 JMJD8 KATNB1 KATNBL1 KDM1B KDM2A KDM3A KHK KIAA0232 KIF11 KIF13A KIF15 KIF5B KIF7 KLC1 KLF10 KLHDC8B KLHL11 KLHL28 KLHL8 KMT5B KPNA2 L3MBTL2 LAMC1 LARP4B LDHA LDHD LEPROT LEPROTL1 LETM1 LIG1 LIN54 LITAF LMBRD2 LMCD1 LMTK2 LONRF2 LONRF3 LRIF1 LRRC40 LRRC57 LRRC8B LRRCC1 LRRFIP1 LRRFIP2 LRSAM1 LTN1 LUC7L3 LYPD5 LYRM7 MAD2L1 MANEA MAP3K21 MAPK1 MAPK6 MAPKAPK2 MAPRE1 MARVELD3 MATR3 MDC1 MED13 MED29 MED31 MEIOC METAP1 METTL22 MFSD1 MIEN1 MIER3 MKI67 MKKS MKS1 MLST8 MNS1 MOB1A MORC3 MPHOSPH10 MR1 MRE11 MROH1 MRPL44 MSANTD4 MSH6 MT-ND5 MTCL2 MTHFD2 MTMR10 MTREX MXD4 MYDGF MYL12B MYLIP MYNN MYO18A MYOM1 N4BP2L2 NAA15 NAP1L1 NAP1L4 NBR1 NCAPG NCBP1 NCOA4 NDC80 NDFIP1 NDST1 NEK2 NEK7 NET1 NETO2 NFE2L2 NFXL1 NIPBL NOL11 NOL12 NOP2 NPC1 NPLOC4 NPR1 NRBF2 NRBP1 NRDC NSUN2 NT5C2 NT5M NUB1 NUFIP1 NUP50 NUSAP1 NXT2 OAS3 ODC1 OLA1 OSBPL11 OSBPL2 OSBPL8 OSBPL9 OSTM1 PA2G4 PABPC4 PACS1 PACSIN2 PACSIN3 PAFAH1B1 PAK1IP1 PAK4 PAN3 PARP14 PATJ PCBP2 PCNT PCNX1 PDCD6 PDHA1 PDIA4 PDP1 PDPK1 PDXDC1 PEBP1 PEMT PGAP4 PGM2 PHAX PHF6 PHGDH PHKB PHYKPL PIAS1 PIGA PIGC PIGO PIK3IP1 PIK3R1 PIK3R3 PITPNC1 PKLR PKNOX1 PLA2G7 PLAA PLBD2 PLD3 PLEKHG3 PLRG1 PMS2 PNISR PNRC1 PNRC2 POLE2 POLH POLL POLR3C POLR3D POM121C POMGNT1 POMP POT1 PPA1 PPIF PPIG PPIH PPIP5K2 PPP1CB PPP2CA PPP2R2D PPP2R5C PPP2R5E PPP3CB PPP3R1 PPP4R1 PPP4R2 PPP4R3A PPP6R3 PPT1 PPTC7 PPWD1 PRICKLE4 PRKAR1A PRKCI PRKD2 PRODH PRP4K PRPF31 PRPF4 PRRC1 PRRC2A PSEN1 PSMA3 PSMA4 PSMC6 PSMD14 PSMF1 PTBP3 PTPN1 PTPN23 PUF60 PYROXD1 QNG1 R3HDM2 RAB21 RAB4B RAB5A RAB8A RABGEF1 RAC1 RAD17 RAD50 RALA RALGPS2 RANBP1 RANBP9 RANGAP1 RAPGEF6 RARS1 RBL1 RBM12B RBM18 RBM28 RBPJ RC3H1 RCC1 RCCD1 REEP4 RELB RFK RFX3 RGCC RHOG RHOT2 RIC1 RIC8A RILP RIOK2 RIOK3 RMND5A RNF123 RNF139 RNF207 RNF32 RNFT2 RNMT RNPEP RO60 RPAP3 RPGR RPS6KA4 RPS6KB1 RPS6KB2 RRAGD RRN3 RRP12 RRP9 RSAD1 RSRC1 RUFY1 RUVBL2 RXFP1 RYBP SASS6 SBNO1 SCFD1 SCLY SCRIB SCRN2 SDCBP SDCCAG8 SEC23IP SEC24A SEC24B SEC62 SELENOP SEPTIN7 SETD3 SETD6 SF3B4 SFXN2 SFXN3 SGSH SH2B1 SH2D3C SH3GL3 SHISA5 SHOC2 SIDT2 SIK1 SIRT5 SLC23A2 SLC25A19 SLC25A30 SLC25A37 SLC35A3 SLC35B4 SLC35H1 SLC39A9 SLC45A4 SLC5A2 SLC6A4 SLC6A6 SLC7A3 SLC8B1 SLK SLX4IP SMARCB1 SMARCC2 SMARCD1 SMARCD2 SMC2 SMC4 SMC5 SMUG1 SNX2 SORBS3 SOX6 SP3 SPAG9 SPATS2 SRA1 SRCAP SRP54 SRSF10 SRSF9 SS18 SSBP3 SSR1 ST6GALNAC4 ST6GALNAC6 STAM2 STARD10 STIL STIMATE STK17A STK26 STK36 STRBP STRN STX12 SUPV3L1 SUV39H2 SUZ12 SYF2 SYNM SYTL3 SZT2 TAB2 TAB3 TACO1 TAF5 TARDBP TBC1D23 TBL2 TBL3 TCEA3 TCF25 TCF7L2 TCP1 TEDC2 TEF TEP1 TFAP4 TFDP2 TFRC TGFBRAP1 TGM1 THAP12 THOC7 THUMPD1 TIA1 TIFA TIRAP TLE5 TLK1 TLN1 TM6SF2 TM9SF3 TMC4 TMC6 TMED7 TMEM107 TMEM135 TMEM164 TMEM170B TMEM255A TMEM267 TMEM53 TMEM63C TMF1 TMT1A TMTC3 TMX1 TNIP1 TNIP3 TNRC18 TNS2 TOPORS TP53INP1 TPD52 TRAF7 TRAPPC10 TRIM2 TRIM23 TRIM25 TRIM3 TRIM33 TRIM65 TRIP11 TRMT10C TRMT1L TRMT5 TSEN2 TTLL4 TTPA TUBGCP6 TXNDC9 UBA2 UBA6 UBE2G2 UBE2L3 UBE2V1 UBE3A UBFD1 UBL7 UBLCP1 UBR2 UBR7 UCKL1 UCP2 ULK3 UMPS UNC45A UPF3B UQCC1 UQCRC2 USP14 USP16 USP24 USP39 USP7 USP8 VAMP5 VBP1 VIPAS39 VPS26A VPS35 VPS9D1 VWA5A WAPL WARS1 WAS WDCP WDR13 WDR46 WDR6 WIPF2 XDH XIRP2 XPO1 XRN1 YIPF6 YME1L1 YWHAB YWHAH YY1 ZBTB49 ZBTB6 ZC3H7A ZCCHC14 ZDHHC3 ZDHHC5 ZEB1 ZFAND5 ZFR ZFX ZMYM2 ZNF282 ZNF292 ZNF326 ZNF335 ZNF341 ZNF367 ZNF414 ZNF438 ZNF518A ZNF541 ZNF644 ZNF692 ZRANB2 ZRSR2 ZSWIM4
Column: pone.0238202.s010.xlsx-female_vs_male-Appendix_S3_Differentially_expressed_genes_DEGs_by_sex_all_including_non-unique_genes
Caption: were 1,037 genes that were uniquely differentially expressed between females and males (Fig 4, **S3 Appendix**)  Differentially Expressed Genes (DEGs) by sex (all, including non-unique genes).(XLSX)  Click here for additional data file

Genes (803): AACS AAMP ABCA3 ABCE1 ABCF2 ABHD5 ABR ABRAXAS2 ACAD8 ACAD9 ACIN1 ACKR1 ACRBP ACTB ACTL6A ACTR2 ACTR3 ACTR6 ADGRE5 ADNP ADSS2 AGBL5 AIDA AIP AKAP17A AMDHD2 AMPD3 ANGEL2 ANKH ANKLE2 ANKRD12 ANKRD13C ANKRD13D ANKRD46 ANKS3 ANP32A ANP32E ANXA1 AP2A2 ARAP1 ARF1 ARFGEF2 ARID5A ARL2BP ARL5A ARMC1 ASL ASPH ATAD1 ATAD2 ATAD2B ATAD5 ATF5 ATG16L2 ATG2B ATP6V1H ATP7A ATRIP ATXN7L2 B4GALT5 BAP1 BCS1L BEND2 BFSP2 BHMT BIRC3 BLM BLOC1S3 BNIP1 BRCA1 BRCA2 BROX BRPF1 BTBD1 BTBD3 BTF3L4 BUB1B BUB3 C17orf75 C19orf47 C1D C1orf174 CABLES1 CALCOCO1 CAND1 CASD1 CAT CBX1 CBX3 CC2D1A CCAR1 CCDC124 CCDC159 CCDC18 CCDC9 CCL21 CCNT2 CCT2 CCT4 CCT5 CD276 CD2BP2 CDC34 CDC37L1 CDC42BPB CDC7 CDK1 CDK5RAP2 CDK5RAP3 CDKN2C CEBPZ CENPE CENPF CENPM CENPS-CORT CEP162 CEP290 CEP295 CES2 CHIC1 CHMP5 CHORDC1 CHRNA5 CHTF18 CIP2A CISH CLCN3 CLDN12 CLHC1 CLTC CMTM4 CNN3 CNPY2 COPB1 COPS2 COPS7B CPA3 CPAP CPEB3 CREBRF CRLF3 CSE1L CSNK2A1 CSTPP1 CTDSP1 CTDSP2 CTSW CUL3 CUL5 CUL9 CWC22 CXorf58 CYB5A CYCS CYTH1 DAZAP2 DBF4 DBT DCAF8 DCUN1D1 DCUN1D3 DDA1 DDIAS DDX1 DDX18 DDX20 DDX46 DDX54 DDX55 DELE1 DENND10 DENND4C DENND5A DENR DGCR8 DGKZ DIP2B DIPK2B DMAP1 DMTN DNAAF5 DNAJA2 DNAJA4 DNAJB1 DNAJB9 DNAJC14 DNAJC3 DNAL1 DNMT1 DNTTIP2 DOK2 DPEP2 DTX3L DUS2 DVL3 DYNC2I1 DYRK3 EAPP ECM1 EFTUD2 EIF2A EIF2AK1 EIF2AK3 EIF2S2 EIF4E EIF4EBP3 EIF5A2 ELMOD3 ENGASE ENTPD7 ENTREP3 EOLA1 ERBB2 ESAM ESYT1 ESYT2 ETF1 EXOC3 EXOC5 EXOSC2 F10 FAABTP FADD FAIM FAM120A FAM13B FAM169A FAM199X FAM204A FAM234B FAM3C FAM50A FAM53C FANCB FBXO11 FBXO30 FBXW11 FDXR FECH FHL3 FLNB FNBP4 FOXN2 FRA10AC1 FSAF1 FXN GABPA GALNT7 GATA1 GATAD2A GCAT GCC2 GCOM1 GDAP1 GET4 GHITM GID8 GIGYF1 GLOD4 GNA14 GNPDA2 GNPNAT1 GNPTAB GNS GOLGA3 GOLGA4 GOLGA5 GOLPH3L GOLT1B GPALPP1 GPBP1 GPCPD1 GPKOW GPN3 GRHPR GRK6 GTF2A1 GTF2F1 GTF2H1 GTPBP2 H1-0 H1-10 HACD2 HAT1 HAUS3 HBP1 HCFC2 HDAC2 HDAC3 HDAC5 HERC4 HGS HIGD1A HIPK1 HIPK3 HMGB1 HMGB2 HMGCR HMGCS1 HNF1B HNRNPH3 HNRNPUL1 HOOK2 HPS3 HSF1 HSP90AA1 HSP90B1 HSPA4 HTATSF1 HUWE1 IARS1 IDI1 IFIH1 IFNAR1 IFT54 IFT57 IGF2BP2 IKBKG IKZF5 INTS13 IPMK IPO7 IREB2 ISCA1 ITGA1 ITSN1 JMJD8 KATNB1 KATNBL1 KDM1B KDM2A KHK KIAA0232 KIF11 KIF13A KIF5B KIF7 KLC1 KLF10 KLHDC8B KLHL11 KLHL28 KLHL8 KMT5B KPNA2 LAMC1 LARP4B LEPROT LEPROTL1 LIG1 LIN54 LITAF LMBRD2 LMCD1 LMTK2 LONRF2 LONRF3 LRIF1 LRRC40 LRRC57 LRRC8B LRRCC1 LRRFIP1 LRRFIP2 LRSAM1 LTN1 LUC7L3 LYPD5 LYRM7 MAD2L1 MANEA MAPK1 MAPK6 MAPKAPK2 MAPRE1 MARVELD3 MED13 MED29 MED31 MEIOC METAP1 METTL22 MFSD1 MIEN1 MKKS MKS1 MLST8 MOB1A MORC3 MPHOSPH10 MR1 MRE11 MROH1 MRPL44 MSANTD4 MSH6 MTCL2 MTHFD2 MTMR10 MTREX MXD4 MYDGF MYL12B MYLIP MYNN MYOM1 N4BP2L2 NAA15 NAP1L1 NAP1L4 NCAPG NCBP1 NCOA4 NDC80 NDFIP1 NDST1 NEK2 NEK7 NET1 NETO2 NFE2L2 NIPBL NOL11 NOL12 NOP2 NPC1 NPLOC4 NPR1 NRBF2 NRBP1 NRDC NSUN2 NT5C2 NT5M NUB1 NUFIP1 NUP50 NUSAP1 NXT2 OAS3 ODC1 OLA1 OSBPL11 OSBPL2 OSBPL8 OSBPL9 OSTM1 PA2G4 PABPC4 PACS1 PACSIN2 PACSIN3 PAFAH1B1 PAK1IP1 PAK4 PAN3 PARP14 PCBP2 PCNT PCNX1 PDCD6 PDHA1 PDIA4 PDP1 PDPK1 PEBP1 PEMT PGAP4 PGM2 PHAX PHF6 PHGDH PHKB PHYKPL PIAS1 PIGA PIGC PIGO PIK3IP1 PIK3R1 PIK3R3 PITPNC1 PLA2G7 PLAA PLBD2 PLD3 PLEKHG3 PLRG1 PMS2 PNISR PNRC1 PNRC2 POLE2 POLH POLL POLR3C POLR3D POM121C POMGNT1 POMP POT1 PPA1 PPIF PPIG PPIH PPIP5K2 PPP1CB PPP2CA PPP2R2D PPP2R5E PPP3CB PPP3R1 PPP4R1 PPP4R2 PPP4R3A PPP6R3 PPT1 PPTC7 PPWD1 PRKAR1A PRKCI PRODH PRP4K PRPF31 PRPF4 PRRC1 PSEN1 PSMA3 PSMA4 PSMC6 PSMD14 PSMF1 PTBP3 PTPN1 PTPN23 PUF60 PYROXD1 QARS1 QNG1 R3HDM2 RAB21 RAB4B RAB5A RABGEF1 RAC1 RAD17 RAD50 RALA RALGPS2 RANBP1 RANBP9 RANGAP1 RAPGEF6 RARS1 RBL1 RBM12B RBM18 RBM28 RBPJ RCC1 RCCD1 REEP4 RELB RFK RFX3 RGCC RHOG RHOT2 RIC1 RIC8A RILP RIOK2 RIOK3 RMND5A RNF123 RNF139 RNF207 RNF32 RNFT2 RNMT RNPEP RO60 RPAP3 RPGR RPS6KA4 RPS6KB1 RPS6KB2 RRAGD RRP12 RRP9 RSAD1 RSRC1 RUFY1 RUVBL2 RXFP1 SASS6 SBNO1 SCFD1 SCLY SCRN2 SDCCAG8 SEC23IP SEC24A SEC24B SEC62 SEPTIN7 SETD3 SF3B4 SFXN2 SGSH SH2D3C SH3GL3 SHISA5 SHOC2 SIDT2 SIK1 SIRT5 SLC23A2 SLC25A19 SLC25A30 SLC25A37 SLC35A3 SLC35B4 SLC35H1 SLC39A9 SLC45A4 SLC6A4 SLC6A6 SLC7A3 SLC8B1 SLK SLX4IP SMARCB1 SMARCC2 SMARCD1 SMARCD2 SMC2 SMC4 SMC5 SMUG1 SNX2 SORBS3 SOX6 SP3 SPAG9 SPATS2 SRA1 SRCAP SRP54 SRSF10 SRSF9 SSBP3 SSR1 ST6GALNAC4 ST6GALNAC6 STAM2 STARD10 STIL STIMATE STK26 STK36 STX12 SUPV3L1 SUV39H2 SUZ12 SYF2 SYNM SYTL3 SZT2 TAB3 TACO1 TAF5 TARDBP TBC1D23 TBL2 TBL3 TCEA3 TCF25 TCF7L2 TCP1 TEDC2 TEF TEP1 TFAP4 TFDP2 TFRC TGFBRAP1 TGM1 THAP12 THOC7 THUMPD1 TIA1 TIFA TIRAP TLE5 TLK1 TLN1 TM6SF2 TM9SF3 TMED7 TMEM107 TMEM135 TMEM164 TMEM170B TMEM255A TMEM267 TMEM53 TMEM63C TMF1 TMT1A TMTC3 TMX1 TNIP1 TNIP3 TNRC18 TNS2 TOPORS TPD52 TRAF7 TRAPPC10 TRIM2 TRIM23 TRIM25 TRIM3 TRIM33 TRIM65 TRIP11 TRMT10C TRMT1L TRMT5 TSEN2 TTLL4 TTPA TUBGCP6 TXNDC9 UBA6 UBE2G2 UBE2L3 UBE2V1 UBE3A UBFD1 UBL7 UBLCP1 UBR2 UBR7 UCP2 ULK3 UMPS UNC45A UPF3B UQCC1 UQCRC2 USP14 USP16 USP24 USP39 USP7 USP8 VAMP5 VBP1 VIPAS39 VPS26A VPS35 VPS9D1 VWA5A WAPL WARS1 WDCP WDR13 WDR46 WDR6 WIPF2 XDH XIRP2 XPO1 YIPF6 YME1L1 YWHAB YWHAH YY1 ZBTB49 ZBTB6 ZC3H7A ZCCHC14 ZDHHC5 ZEB1 ZFAND5 ZFR ZFX ZMYM2 ZNF292 ZNF335 ZNF341 ZNF367 ZNF414 ZNF438 ZNF518A ZNF541 ZNF644 ZNF692 ZRANB2 ZRSR2 ZSWIM4
Column: pone.0238202.s010.xlsx-female_vs_male-Unnamed_9

Paper: PMC7449761
